Gene lists read by software from the paper's tables and supplementary files (Rummagene). Names were converted to human gene symbols, whatever the organism studied; row order is not kept.

Genes (2498): PTPRA, SPRYD7, CALHM5, USP28, PACRG, AUH, TRA2B, SHTN1, NREP, TPM4, FUBP3, ZNF346, PTPN9, VAMP4, TRMT6, CSMD2, COMMD9, ARF1, ARHGDIA, SNRPB2, RWDD2A, CFAP57, FXYD6, SIKE1, NRF1, SMG7, KCNQ5, ABCC3, CFAP44, RPS27A, NDUFA5, NCOA7, YWHAE, TMEM18, COL9A1, AGR3, SLC9A7, SRPX2, ACTR8, CA2, SNRNP40, GSTO1, RASGEF1C, LTA4H, ING4, PIGG, SERGEF, DAP3, POLR2C, NSMCE1, MRPL28, GAS1, SLC66A2, NARS1, NDUFV1, RNF126, PRPF8, DBF4B, EIF3I, SERPINF1, COQ7, HSPD1, INSM1, TUBE1, STX12, PPIG, GPATCH1, PSMD4, DCTN2, DYNLT1, PYCR3, NCBP2, NUDCD2, FBXL15, REXO2, NHLH1, RBP1, VWA1, NFIA, HSP90AB1, ELL, HTATIP2, NPTN, RSPH3, PRR15, CHEK2, CEP104, CPSF7, IMPG1, RBM48, TBC1D24, DPH2, TMPRSS3, S100A1, CCDC39, CHCHD6, WDR4, GORAB, STX8, CD151, PLEKHG1, PUS7, LHX6, EXOC4, GIGYF2, PLPP1, PLCD4, PSMA5, IMMP2L, MAPK13, POMP, SOCS3, SNRPC, GLT8D1, SEC22A, JUP, RPL4, DRAM2, NDUFA12, GABPB2, COG4, TARS2, SLC7A6OS, SLC19A1, KPNA3, CLCN1, AP3M2, EOLA2, AEN, DDX18, RASD1, KLF7, MISP, C2CD3, RIDA, CDK9, H3C1, ZMYM2, SLC17A9, UMODL1, BORCS7, SCHIP1, CORO2A, SMARCB1, VSIG10L, MRRF, ANKRA2, TRMT5, RPE, RPL22L1, IQUB, AAGAB, PHAX, ASPHD2, BAG3, MTHFD2L, TMEM242, TBCA, RBIS, GATD1, DNAJB6, DDA1, MARCO, SLC2A8, CTTN, CLUH, ABTB3, BCL11B, FBXL5, TOM1, CDC14A, PHOSPHO2, KCNC1, BOC, IST1, MRPS23, ASPM, SF3B6, TRIT1, PSMA2, CCDC88C, EPB41, ATP5MC1, PRPF38A, EGR1, RTCB, ADSS2, METAP1, ATP5PO, RFWD3, SAR1B, SERPINI1, COL2A1, COPS3, UQCRC1, YWHAG, PRSS35, PSMG2, DECR2, OTUD7A, DPCD, TIMM22, TXNDC11, SLC25A1, DRG2, TRMT61B, ASB3, TWNK, DPH7, MAP3K3, SAMD15, HNRNPM, MYO6, TMEM255B, HSD17B10, BCL11A, RIC8B, TBCK, STK16, VOPP1, BNIP1, FAM32A, MGARP, ABHD5, PTPA, FSD2, HHLA2, MRPL30, DCTN5, NIFK, KIF7, OCM, ME1, SELENBP1, SRSF3, IFT80, NDEL1, UBC, MDM2, SURF6, BAZ1B, SURF2, STC1, SYT14, FOXO3, GRIA2, MED30, FAT4, LYPLA2, CHST9, CELA2A, SCO1, VCF1, PDHX, EMG1, SORD, ARL4A, PIGQ, DOHH, XRCC6, DDX5, RAN, FAM117A, WDR73, DDX1, NELL1, GLUL, TWF1, BAG5, GALNT17, GPX2, THOC3, PKIG, CCDC134, ACTR10, MRPL45, RWDD4, DNASE1, RAB24, FKBP7, ASF1A, UCHL5, RNF123, PAK5, IER3IP1, NEK1, PCDH18, CLCN7, PRUNE2, SMIM28, FARS2, COMMD4, BAZ2B, ELP4, CA8, COMT, AP5Z1, EWSR1, RFC2, PRMT3, IGFBP3, NMS, PYCR1, KIN, ZNF639, EAPP, TUBG1, MAML3, RAP1GAP, RAB6A, MYO9A, ADCY3, PAX2, VPS33A, NFASC, EZH1, MRPL58, ZFAND2A, H2AZ1, EFR3B, ATPAF2, IQCK, MRPS35, CLN6, PNPLA4, EIF2B1, PHYH, PRDX1, CFAP210, TMIE, DRG1, GALNT13, KAT6A, TMEM185A, FAM174B, ST8SIA2, FRZB, TM4SF1, FRMD4B, AMMECR1, RD3, STRA6, ARL6IP4, PPP2R3A, NR5A2, MYO3B, PDE4B, CCNI2, TDG, COQ8A, RASAL2, HIPK2, DZANK1, TUBB, DAAM1, DIXDC1, VAMP7, TARDBP, RPL12, FHL2, NSG1, GDF9, OXNAD1, PRLR, SNX29, RND3, PEX5L, ATP13A5, TRAPPC3, TULP4, RUNX1T1, ANKRD16, DQX1, POLD3, RXYLT1, DKC1, SEPTIN8, TIMM8A, XRCC2, ST6GALNAC2, USB1, KIF19, CWC27, DUSP1, YTHDF2, WDR81, ANKFN1, COX20, HPF1, FBXO21, ACADL, SIK3, NIPSNAP2, RAB8B, OTOGL, SSRP1, ENKUR, SH3GL1, TECTA, IQCH, CACFD1, MDN1, SEMA3D, SARNP, CCNG1, SGTB, MACROD2, ABCF2, TRMT1L, MTHFD2, ELMOD1, TOP3A, VILL, DNPEP, MTFP1, LRRC18, DHX36, NALF2, SCPEP1, KIAA0408, RAB23, WDR75, MED17, ZFP91, SDK1, DDX24, RER1, GLTP, DOLPP1, PDZD11, CCDC90B, SMIM8, MAPK9, KCTD7, RPS24, KIAA1210, EIF2B3, UROS, GALNT6, ZPR1, KCNJ11, HGS, SPARC, GET4, OLA1, BIK, NFATC3, CTNNBL1, PEX16, METTL5, ALG3, TFAM, TSPAN13, UTP18, GRIA1, TGFB2, KLHDC7A, PARP1, CAV2, TRIM25, CLIP2, PELI1, ENTPD6, ACOT8, FRY, TXN, UBE2V2, MRPS31, SLC35F1, STT3A, PSMB3, LAMTOR5, GNPTG, MCF2L2, GREB1L, NTPCR, PRDX6, CUTC, GNG2, ANGPTL4, EGFL6, ZC3H12C, FAM81A, CFAP45, RALGPS2, COPG1, CCND3, PPP1CC, BAZ1A, C15orf61, MAPK12, PTCHD1, ARHGAP42, ITPR2, CAMK2D, COL13A1, PLEKHB1, CAPRIN2, NECAP1, VPS4B, DLK2, FBXO39, TMEM254, RBM7, MMGT1, MSH3, PREP, SINHCAF, DDX31, ITGAV, EFCAB6, CETN2, GEMIN5, FZD3, RPP40, MRPS26, LAMTOR2, DYM, KHDRBS2, PEPD, EIF5, SP4, SCN8A, NADK, DNAJC5B, IFT27, ARB2A, NAA40, VCPKMT, ACTG1, FYTTD1, SH3GLB2, RBBP4, HS3ST4, PGGT1B, DDB2, PPIL4, MOGAT1, RNASEH2B, TMEM128, ICMT, ZNF821, NUCLEOLIN, RSRC2, CREB5, CEP170, IRAK1BP1, WDR36, JARID2, HINT3, COBL, DHRS11, ZBTB18, POLDIP3, TRUB1, EPHA4, CRYBA4, NKIRAS1, L3MBTL2, ATP6V1H, WDR90, ACCSL, ADA, COX6C, IFT20, STMN1, OGDHL, CCNDBP1, TTC7A, SAFB, CFAP161, DRC1, URI1, SLITRK6, CMTM7, SH3BGRL2, HEATR5B, MTRF1, SNX9, MRPS34, NKAIN2, FSD1L, HSDL2, PLRG1, PCYOX1L, PACSIN1, SLC17A6, DNAJC27, UBAP2, ECEL1, KTN1, RAVER2, TRPC5, BUB3, IFT54, KNOP1, NEK4, GPR149, GTF2I, OTOL1, ZFP64, GJB6, ELMO2, ZNF277, POMGNT2, TSR1, CNOT6, PPCS, DDX19B, MARCHF8, JKAMP, OAT, MAP1LC3A, POLR2E, YEATS2, TRNT1, MIEN1, TSLIG1, RTN4R, NRG4, RPL27A, UTP25, DDX20, CHURC1, UQCC1, TCN2, CYB5R4, TMEM138, RPS27L, SEPSECS, EPHX2, PTMA, CCDC27, PKM, ASTN1, TRIQK, UBA6, P4HA3, H2AX, IGSF21, ILF2, MRPL23, PEX10, GCN1, MZT1, HTR2A, SP2, LSAMP, CISH, PAK1IP1, CEP68, HMOX2, ROR2, POLE4, TMCO1, ATG12, KIF21A, KCNJ16, ZMPSTE24, PCGF6, NASP, YEATS4, NUDCD3, PMM2, CPE, NOP58, TMEM223, SNAPIN, PCID2, PSMC3, UCK2, MYH9, RPL18A, KARS1, ELAC2, BACH2, PSMA6, AP3D1, FEM1B, RETREG2, UBAP1, KCNAB2, CNOT4, DTD1, HS3ST1, SMARCD3, YBX1, PALLD, PRKCB, AP2A2, WASHC3, RBMX, RWDD2B, PPA1, AP3S1, ATXN2, TADA2A, GABARAPL2, PDZRN3, TRAPPC6B, MAP1A, NDUFA8, VAV2, ISCA1, GDAP2, NONO, PSMB7, SMIM19, PUM1, GOSR2, CREM, HEXA, PSME3, TPM1, R3HDM2, PTBP3, NSUN2, POGZ, EMC8, CEP164, PGAP2, TFDP1, CHD7, FAM114A2, PMPCA, RPS16, POLL, TUBB3, GADL1, COL14A1, CBFA2T2, XBP1, NOD1, CCNT2, IVNS1ABP, METTL18, SHF, ATP8B4, BCCIP, SLC25A14, INTS13, LMNB1, NAT9, MEX3A, RAB3C, FAM20C, TAF1D, EIF6, BAIAP2L2, DUS2, RSPH9, SUPT4H1, PHKA1, PLBD1, PTAR1, CNOT8, TMEM11, MPZL2, GSDMA, MRPL20, MKRN1, SLC25A32, THYN1, TGFBR1, FEZ2, IGFBP5, PFN4, HAO1, VMA12, DERA, ACOT12, RBM12B, FGFR3, MTRF1L, MAPRE1, DDO, KRT7, SLC29A4, TXLNA, ZNF555, NMT2, ARHGAP20, DPH6, MYC, EIF2S1, FBXW5, LYPD6B, SNRNP27, TCTN2, DENND2A, GGPS1, WDR43, KIF18A, USP10, MMP16, BBS2, DPH5, HAPLN1, MTA1, SUCLG1, GRXCR1, CFAP43, MEIS1, DUSP7, ICE1, RNF146, LRP2BP, BRSK2, MADD, MTCL2, OGFOD2, DHX38, CDK5RAP2, FAM222A, TMT1A, CDCP1, KCNB1, RRP15, LAMTOR1, ARIH2, OPA1, MYO15A, NOP56, IDE, PODXL2, PCLAF, GRPEL1, HSPA2, EPB41L3, LNPK, JAG2, SERF2, PSMA3, APP, PPAT, GUK1, NRG3, TRIM67, LRRC46, EEF1E1, NSA2, EHD4, STARD10, GPR85, NOL6, TMEM184A, DNAJA4, RSRC1, MT3, AMER3, HNRNPAB, DNAAF11, GPR107, CTPS1, COX11, ZNF598, M6PR, GATAD1, GAS7, LHFPL5, RPL7A, FOXN4, KLHL28, RRP12, ID4, UBA2, TACC2, MAPK8IP1, GNG12, CHST4, FXR1, ATIC, NME6, CRCP, UNG, CD47, CRIP2, TIPE1, PTMS, ERH, MAT2B, ADAM23, ADCK1, HSPA5, PRTG, ATN1, UNC5A, GNAO1, ZNF385B, MCM6, KATNA1, TAGLN3, CCDC40, ARPC2, PLCH1, POLR1D, CHRNA5, DNAJA1, TAF12, BCL2L11, SYNDIG1L, CDADC1, RANBP3, ATP5F1C, BLZF1, RNFT2, ARAP2, DMAC2, TRAFD1, SYN3, NOL10, CTHRC1, GPAT2, PSMC6, MTO1, SDC1, VPS37C, TEKT2, GCC2, RPA3, RPLP0, PEX11A, GTPBP4, TTC33, LSM12, HACL2, SKA2, WDR70, SLC25A30, CAMK1D, MRPL39, ING1, MSRB1, L3HYPDH, SERPINE2, NOB1, YPEL1, PHF6, FKBP4, BUD31, PSTK, ORAI2, MRPS7, BACH1, CCNK, IDS, ST3GAL6, RSF1, AHCYL1, PRMT8, LIMD2, SKIC8, PON2, NEXN, SGO1, CALM1, RNF24, PGD, UFD1, LDHB, EXOSC5, SGF29, NMD3, CCDC51, HDDC2, BAG4, SIRT4, GSK3B, ZNF644, SNX2, MRPL57, PENK, ZFYVE27, SLITRK4, LTV1, DNAL4, PRDX3, RPAIN, MRPL53, RPF1, SKP1, SLC35A3, PHYHIPL, WDR18, ATP2B2, PHB2, WDR77, MAGI1, NFKBIA, CBY1, ACO2, DNAI2, TMSB15B, TWF2, MAP3K19, LRRC28, PDCD10, ETFA, PDE11A, ATG7, ARL14EP, SDE2, CYP1B1, MPC1, JPH1, MKKS, HEATR3, GEMIN2, PSME3IP1, SEMA6A, TESC, ANKRD60, CPSF3, FAT1, DNAI3, SEMA6B, DARS1, IRAG1, CHRNA1, AP1M1, AHSA1, TULP3, ARHGAP28, RIOK3, RPL15, MYL12A, SKOR1, GGA2, PDHA1, SACS, TOPORS, DHX15, UBE2G2, HMOX1, GLT1D1, MED7, CALB2, GORASP2, DUSP10, NTAN1, SLC37A3, PPP2R5E, LRCH3, MRPL14, CFAP20, VEZT, AATF, ALPK3, ANKRD11, PSMD14, STX18, CLRN1, SOX10, ZYG11B, RBM24, DENND6B, PLAT, RGN, METTL6, BFAR, NEURL1B, KCNB2, BAG1, AKR1A1, CHMP5, PNN, PMPCB, ELP2, DLX6, NDUFAF4, SFXN1, ERICH3, DIS3, AP5S1, GTF2A2, NAGA, TOR1A, NEUROD6, SEH1L, CSGALNACT2, CD81, NCOA5, CDK7, MPHOSPH9, EARS2, PPWD1, LINGO3, TMEM9, SRRM4, SHISA9, TOMM70, C1QBP, CALN1, SH3GL2, FKBP3, AP1S2, USP18, SERPIND1, AMT, SUSD6, MPZL3, FMR1, COQ2, APBA2, TMPRSS9, SLCO5A1, BCLAF3, ATP5PD, NOC4L, SLC5A11, PSMF1, PISD, NRAS, METAP2, UTP6, CIAO2B, MLX, EFHC1, ZFYVE21, NEURL1, MRPS18C, HDAC2, CNIH1, DBR1, NTHL1, SLC4A8, GNPNAT1, SLC7A3, UNC79, MAPK8, HYCC2, TPST1, ODF2, GTF2H3, DUSP4, PRORP, RSPH1, NPTXR, ITM2A, PKNOX1, SPACA9, GNL2, ARL6IP5, B4GALT5, CLTB, HIF1AN, CYB5B, CEP162, CDH2, NHEJ1, BEND3, POLB, NCDN, PRPF4, GARNL3, ENTPD4, UBTD2, POLR2K, ELAVL4, EEF1AKMT2, GLOD4, CFAP70, CSNK1E, FOXP1, ATP6V1E1, NEK8, FUCA1, THOC5, POMT1, MCCC2, MTIF3, RSL1D1, ZFAND1, SDCBP, ATOX1, TIPARP, HMGB3, CPPED1, IFT88, BCAS3, CLDN1, PLEKHO1, MCUB, ARHGAP32, EGR3, DYNC2LI1, GTF2F2, PACS2, SGSM1, CTNNAL1, FKBP1B, FNIP2, BLMH, CCDC177, PGM2L1, RPAP2, TMEM150C, ZNF648, SLC68A1, CEBPG, RNPS1, CASKIN2, FUBP1, PRIM2, NT5C3B, NEBL, TMEFF1, OTOF, DCTN6, KCNK3, EMC6, NPEPL1, CALML4, TGIF1, KDM8, EFHD1, DLL1, SIRT6, TCEANC2, SRP19, TBL3, BTBD10, PICALM, OTOR, DNASE2B, KIAA1549L, NTMT1, NT5DC1, TTF1, HECTD3, L2HGDH, TMEFF2, MRPL55, C1orf210, NCALD, HNRNPH2, GMPS, ARHGAP17, STK26, PSMC1, MATN4, CCDC117, TMEM74, IGHMBP2, ACTB, KIF27, ARL9, SLC29A1, HEATR1, BID, UBE2K, DTNBP1, HNRNPA2B1, MDH1, MRPL38, NMRAL1, SLC25A22, GTF2H5, HIPK3, COMMD7, AP1AR, AAR2, SOX8, ANKRD13C, AK1, BRINP1, RERG, PGRMC2, KCNN2, RAD18, HAT1, KLHL30, NRXN3, RPL3, POP4, NAPB, YWHAZ, PELI2, EIF5B, SNRPD3, GAMT, BOP1, CNTN3, TTC34, POLR2I, DCTN3, RPS3A, PIGU, MPP3, PRPS1, IRX2, OAZ1, PLXNB1, ATP1B1, EIF3H, MID1, VAPA, LRRFIP1, GPR137B, FUT9, ARHGAP22, PSMG3, CNDP2, TRIM14, OGDH, AP5M1, KCNA4, CACNA1E, DHX33, NRIP1, NDUFA9, GTF2B, SUGT1, BZW1, MTFR1L, ADRM1, PHF14, PSMC2, LRGUK, GDI2, DIPK1A, TMEM106C, DUSP8, YPEL2, SUV39H1, DNLZ, RECQL, NDUFS5, GSS, BCS1L, MFSD12, DCAF12, MED27, KIFC3, TXNDC9, TMOD1, SRI, RPL8, CDC16, ARMC2, SESTD1, CKAP5, RBFOX2, KIF3A, SPAG16, STEAP3, NDUFB9, MRPL48, SH2D3C, CSRNP3, POLR3B, MRPL13, ZMYND10, CDKL5, PLEK2, HELQ, MICOS10, LHFPL3, UPK1B, NEDD4, PIK3R6, VASH1, SLC25A12, PSMA4, NCOA4, GALNT1, NAV2, GRPEL2, NDUFS4, GCNT4, OBI1, EIF2B2, EIF3D, UCHL1, FSCN1, MRPL27, UQCRC2, NDUFAF7, RAP1B, STRAP, SHISA5, NME7, FHOD3, RPS25, HIKESHI, GEMIN6, SLC1A3, ZMYND19, DCHS2, DLGAP4, UBE2A, CHCHD4, SLC35B1, PSMD6, CADM1, KLF12, GPN1, RAB19, ACTR6, RBP5, FABP2, MAP4K4, HMGCL, PCDH15, ITGB1BP1, DNAJC9, RELT, EEF1A2, ATP6V1C1, PTGES, TNRC6A, USP45, PFKFB3, GNG10, SLC75A1, RPL19, VIPAS39, RPL6, FNTB, PDRG1, ST13, THG1L, ARHGEF28, SSB, CBR4, MED10, TNIP1, TMEM87A, ERLIN1, SDK2, SCLT1, NFU1, KCNA10, LCAT, VPS29, BCL2, PSMD9, PELO, PRODH, RASSF2, ADCY7, SDHB, SSBP2, NUTF2, PWP2, KIAA1191, PSMD1, MED24, CASP2, PJVK, POLR1E, RBM47, PPIL1, TMEM63C, NUDT2, FDPS, MRPL35, ADGRV1, GNAI2, SPICE1, HNRNPLL, SGK1, TDRP, POLR2H, IWS1, GINM1, INSM2, CAMSAP1, NCAM2, PSMA1, GRIN1, NECAB1, SRSF5, CXCL14, GLRX3, FZD9, NECAB3, ATOH8, ERCC6, SLC25A3, COX5A, PANK2, ENTPD3, PANX1, SOX9, ZDHHC7, RCL1, TRIB1, FOSL2, PHETA2, ECI1, AK8, DEDD, FASTKD4, RBM39, NUP37, CFAP251, PXMP4, MRPL46, TMEM41B, DNAAF10, NAA20, EIF3E, LANCL2, RHOB, SMYD3, PPID, RHBDF1, ATP1A1, KCNJ2, ANTXRL, CENPX, TJAP1, MRPS5, RPL23A, LRRC56, MED6, GATC, SIRAL1, THNSL2, TOX2, ENOX1, NDOR1, IBTK, XRCC3, NUP188, TIPIN, TERF2, INTS12, THAP4, RIMS2, TMEM100, KLHDC3, USP14, ST3GAL1, IFT46, MTX3, SEC23B, NPM1, SDHAF2, RAB5A, HDAC8, EIF4E, TATDN1, NOAZFP, RPS29, MYO7A, CHRNA10, CKB, SNU13, ABHD1, NPRL2, TOX, TBXAS1, RFC4, DPYSL2, CAPN10, CUL2, ATP5MC3, PSMA7, ZMYND12, UBAP2L, MTA3, MFSD1, PPP2R5D, EIF3L, PPM1G, MAN2B2, EPS15, PIH1D2, NFXL1, PKN3, HMGXB3, CYCS, EXOC7, EXOSC10, HEMK2, MAFF, NRDE2, SYT17, SNF8, POLA1, LRRC59, CEP126, BTG2, APEH, NDUFV3, CXCR4, TLL1, USP6NL, ZFYVE9, PAAF1, HS3ST3B1, ACOT13, SEC14L1, TET3, CEP70, RABL6, EPB41L2, SMPD3, DPP7, SC5D, P2RX6, ATP6V0E2, NIP7, AIFM1, NUP160, TBCC, CCZ1, ARFIP2, POU3F3, SMU1, GLRB, EIF4A3, CLNS1A, LYSMD2, GFM1, OTUB1, TRAPPC2L, PLEKHO2, PLCD1, PCNP, PXK, PTGES3, CEBPZ, TAB1, PARS2, PPP2R3C, RPS19BP1, ARFRP1, AGK, SLC12A9, TOMM5, SEC11C, MFSD2A, NFS1, PDZD7, DTYMK, ARMC1, MAK, MANEA, ATP11A, MINDY4B, BCL7A, NUMBL, TPH2, FKBP1C, CDCP2, VSIG10, KIF20B, FLAD1, HSDL1, TFRC, CAST, OSTC, UBE2T, FOXJ1, ATP6V0D1, PTPN3, UBTF, TTC8, COL8A2, MRPL19, TMEM255A, LGR5, SH2D4B, MED1, HIP1R, CCDC107, EBNA1BP2, TMEM135, TCP1, MSANTD4, AARS1, CHMP1A, PLA2R1, SDC2, GPR27, MFAP1, CERS5, FSBP, PPT1, CBLL1, ADCY2, TSHZ3, ARMC6, TRAM1, TBL1XR1, PSAP, TTC39C, AKR7A2, SLC17A5, CIAPIN1, HEPACAM2, IFT56, CDKAL1, IMPDH2, CDC34, VTI1A, MDH2, LAPTM4A, FGF10, TRAPPC3L, CSRP2, MRPS2, GLUD1, GPS1, MEAF6, HVCN1, KIF9, DEAF1, CRYZ, CCDC157, SH2D4A, ANKMY2, ATOH1, ATP23, VTI1B, RRP9, LOXHD1, MAP2K1, MTCL3, RAB15, RARS1, GIPC2, CCDC43, PCCB, PDCD5, RPSA, ACTR3, TJP1, LYRM1, NF2, BACE1, FAM76B, DSCAML1, MTX2, JAG1, HLF, SETD7, CCDC59, CHCHD3, DNAJC7, HMGN4, BICRAL, PPP1R14D, DDX41, CISD1, NIPSNAP1, CRKL, SYDE2, SRSF7, ABCD4, EXOSC9, CSTF2, COL11A1, DENND10, RNFT1, EIF3A, CCT6A, AMPD3, RPS6KL1, PPIL3, AVL9, ADGRB2, GALNT9, BDH1, ODC1, PLEKHF2, TMPRSS5, UROD, DNAJC6, RPS4X, SNX11, MRPL15, MAP3K13, EIF4EBP1, RNF19A, SUMF2, AP2M1, GAPVD1, CALM2, ANAPC2, TBC1D7, MYH10, INO80C, SWAP70, ZC2HC1C, STRADA, MMS19, CACTIN, CBX6, BCOR, MMUT, CNKSR2, RRP1B, CCAR1, HSPH1, SLC39A6, ATP6V1D, TM2D1, DNAJA2, ODAD4, SETDB2, DAW1, CSDC2, DNAJC30, TMEM53, ZDHHC13, HYAL1, CASZ1, RPL7L1, ANAPC13, NLN, RFT1, REPS1, UBP1, DUSP5, GRK3, MCRIP1, LHFPL4, METTL21A, HK1, COA4, JUN, IFFO1, DHX30, NEXMIF, ROCK1, BBX, TRMT61A, ACOT7, MLF1, BAG2, HDAC4, RREB1, XPNPEP1, RRP7A, DDIT3, PDAP1, ISCU, NDUFAF1, H3-5, GJA1, CMIP, PTBP1, PDPK1, DLD, DCAKD, STXBP5L, EXOSC2, GPAT3, DOCK4, TYW1, MDGA2, SDHD, CTNNA1, CD2AP, MYCL, TNFRSF21, RELN, UBE2L3, GADD45B, XIRP2, TIMM23B, CTBP2, OTOA, ANGEL2, ENC1, GFI1, TSTD2, SEC11A, ALKBH8, CCNB2, ZFAND4, TUBA1A, COMMD2, UST, ADAMTS5, CLASP2, URM1, CMC1, ZSWIM7, MIS18A, FNBP1L, SNRNP25, UTP4, UNC5B, METTL2A, PRCC, STK25, IFT57, GART, AQP1, LAMC1, ERP29, DARS2, TTC28, COX19, ASS1, LARP1, HIP1, AMOTL2, TMC2, KSR1, KLHDC4, F3, MRPL18, OSBPL6, PLCXD3, RAB2A, HARS1, SMARCE1, QPCT, NOTCH1, VKORC1L1, CIP2A, CIBAR1, RBKS, KAT5, ALDH9A1, ARL3, TXNRD1, ADAMTS7, CDK11A, POLR3E, EYA4, WDR86, PABPC1, AKT3, DCAF13, COG1, SEC13, MXD4, MRPL22, NDUFS8, FBXO7, RNF114, RAC3, TASP1, PES1, THUMPD1, CEP83, KCNJ9, CYLD, MSTN, ENTPD5, CASP3, CACYBP, LCOR, TRIAP1, UBE2N, RACK1, FOS, H4C9, KIF5C, ORMDL1, PFKL, NMNAT3, MKLN1, PPP1CB, PPP1R12B, ENDOG, SORBS1, GFPT2, LSM8, TRIB2, CSNK1G1, NR0B1, CMTM8, B4GALT2, STARD5, NUDC, NBEA, NAGPA, OARD1, COX7A2L, ADPRHL1, LAS1L, NOL4, NDUFV2, BTF3, ANKDD1A, ODAD2, XRCC5, CUTA, NRARP, DYTN, COX15, SLITRK2, PLEKHG5, VTN, SRSF4, SCMH1, ARPC1A, S100A6, RSL24D1, CEP85L, CFAP126, GJB2, NDUFS6, FAAH, CHTF18, LPGAT1, SCYL3, COPS7B, HNRNPH3, CDKL1, MED28, PRPF18, EIF3M, PDCD11, SIPA1L2, PRPF39, ADAM11, UQCR11, CLDN8, PHB1, ATP6V1G1, MAP6D1, VPS13C, MED4, CABLES2, CDIP1, SCN5A, VDAC3, DOT1L, COA8, OGFOD1, CIRBP, KPNB1, LPAR1, GTF2E2, CTH, RASA4, ACLY, TMEM200C, ECHS1, CFAP144, AKAP8L, TPP2, TESK1, TTYH2, HSPA8, CRYM, PPP1R14C, POLR1C, SPTBN5, ZFP92, ORC5, GADD45G, CCP110, UBOX5, TCERG1L, PSMB2, PIERCE1, SH3GLB1, ARG2, CCT2, NTNG1, EML5, CFAP52, EIF3G, VPS53, SNX14, SAAL1, EPB41L1, CALR, CCT4, CRABP1, MED21, PDXP, THUMPD3, SPATS2, SELENOK, VAPB, CEP120, AKAP17A, INPP5F, EIF4E2, CEP57, ZNF423, SPOUT1, ZBTB38, ASXL3, RAB36, CNPPD1, MARCKSL1, IFT52, TMPRSS7, ANP32B, MOSPD1, FNDC3A, RHOT2, MGME1, SYNCRIP, MYLIP, ABCC10, SMIM5, METTL14, TSLIG3B, SLU7, MCEE, RABL3, PTTG1, RAB17, OLFM1, BSG, LCMT1, SNAP91, DUSP6, MIEF1, VPS37A, AURKAIP1, C14orf132, TALDO1, ARHGAP19, DENR, TATDN3, ATP5PB, FAM53A, PI4K2A, AIMP2, WDR12, DBT, TSPO, GTF3C1, HES4, DNAI1, CLCA2, NUDT21, EXOC1, PTPDC1, NOL7, FAM110D, TCP11, ATAD3A, GPC1, USP42, BUD13, CCNL2, ORC6, GRAMD1C, SNAP25, IMMT, CWC22, GSDME, BBS4, HNRNPK, UQCRFS1, FAM168A, EDEM2, EHBP1, TP63, THBS1, ALDH3A2, DCUN1D4, KPNA4, IBA57, NCLN, DEPDC7, RPL10A, TNS1, PTCD3, ZNF76, GCLM, ZDHHC6, PLXNA1, RNF166, KAT7, SMARCD1, TSNARE1, NLE1, TGFBRAP1, TERB1, GSE1, USP3, SCG5, HSPE1, PLEKHJ1, TMEM209, CS, TTC27, UBN1, MORN5, BECN1, MVB12B, PIK3R1, NAA25, BDNF, TM4SF18, SCAF11, DKK3, CHGB, STYX, ESD, PTN, LYPLAL1, CPT2, DDRGK1, NOP53, RPL5, NTM, GYPC, ANXA2, LPCAT2, CMPK1, KCNH7, IRF7, RNF224, RAB7A, ZBTB7C, CLK3, PDK4, ZNF830, CDH23, NEK10, IFT38, PIGS, MLF2, SLC25A5, FH, GTF2H2, RAB3IP, BRAF, DCUN1D1, FAM3C, MRTO4, SF3A2, TTC12, AKAP13, VPS25, TMEM186, TENT5D, EEF1B2, MORN2, LEKR1, SEMA7A, APTX, MRPL42, NACA, UGCG, PBDC1, SPOCK1, CASP1, MGST3, GBE1, NECAP2, PLA2G6, BBOX1, SERPINF2, DCK, LIAS, AGO1, DDX49, SAYSD1, PWP1, HTR3A, RAB18, ACP1, CAMK4, DUSP12, KRR1, TMSB4X, LRTM2, AK2, PGS1, MBOAT1, RPL11, MAK16, MRPS11, PDE5A, MAP7D3, GNB1L, SGMS2, DLG2, PSMD12, MAP6, ASB6, DRC9, MCOLN2, KIF24, TANC2, TIPRL, TTC19, FASTKD2, ARFGEF1, PLD1, SZRD1, TRAP1, SLC37A4, SGCG, SLC35E4, ACBD7, IFT22, ID2, EEIG1, ZWILCH, CCDC61, DNAAF6, NMRK2, PLPP5, AIP, MCTS1, FBXL16, ARL2BP, ELAVL1, XRN2, AARS2, GNPTAB, NUP93, VMA21, PDCL3, IRF8, IDH3B, RWDD3, MCOLN1, JPT2, KLF11, DDAH1, PLSCR5, ANKEF1, WDR7, UTP23, HTRA1, CNTN6, APLP2, NME2, POLR3H, XPA, MID1IP1, METTL9, SOD1, ENOPH1, ANKRD28, STXBP5, EIF1AY, PPIP5K2, CHCHD5, IFNAR2, HCK, SUMO1, OSGEPL1, BMS1, SART3, DNAJC2, STARD3NL, GPBP1L1, BPIFB2, TMEM266, LRTOMT, SSBP3, LRRC49, SEZ6, NHLRC2, ALDH4A1, CCDC57, CCT7, EIF2AK1, CNOT10, CAB39, ANAPC4, CSNK2A1, TTLL5, ARHGAP24, PPP2R5C, VEZF1, FTSJ3, RANBP9, COG5, TMEM216, ZNF711, CCDC146, TNS3, BAIAP2, TTC1, SFPQ, MSTO1, AGBL4, R3HDM4, SLC31A1, PCMT1, HEMK1, LDAH, ABHD13, POLR3A, LRRC73, DCTN4, CCT8, AFDN, ARHGEF1, RFC5, NOP16, ZMAT5, TPMT, SRPRB, JPT1, CCT5, DUSP18, DBNDD1, RALGDS, RASSF9, PSD, ANAPC15, RTN1, GNG13, WWC1, RIOK2, ATG3, VTA1, MYT1, SLC25A6, CRMP1, TSPAN5, NDUFS1, MYO18B, VSTM5, RPL9, CXXC5, UBB, RPL30, CCDC13, NPRL3, ARPC3, CLCC1, ARPC5, LHX3, DDX55, SELENOW, RANGAP1, MELTF, GGCT, KLF9, DRC4, TMEM132B, ATP6V1B2, EVL, KLB, LZTR1, HGSNAT, GTF3C6, TCOF1, DYNC2H1, ANGEL1, RPA2, SEC31A, SMOC2, TCF3, SSNA1, MED12L, SELENOI, OAZ2, HNRNPDL, PAN2, MTFR1, ITPA, KATNAL1, SLC4A5, TADA2B, TMEM177, NMNAT1, C1QTNF4, DESI2, CEMIP2, SVIL, XRCC4, GRIP2, CALB1, ACAT1, CETN1, C1GALT1, DGCR6L, CLXN, TUBB2A, DYDC1, KCNJ5, IMP4, UBE2J1, CFAP77, FBXW2, ST7, CHGA, ATL1, GOLT1B, ATP6AP2, ACAP2, SLC12A7, RBM41, CBLB, NDUFA10, CNOT9, LSM1, KIAA0513, FBF1, HMGN5, MATR3, STARD4, TTF2
Column: mmc6.xlsx-Cluster_7-gene

Paper: PMC12616014 (part 2 of 4)
